Paper: PMC5663336
Source: Rummagene, which extracts columns of genes from supplementary tables. Genes are given as human symbols even where the study used another organism, and not in the table's order.

Column: pone.0185602.s004.docx-0-Genes
Caption: that leads to hypereosinophilia, we performed targeted capture sequencing of 88 hematologic neoplasm-related genes (**S2 Table**)  Gene panel for targeted capture sequencing.(DOCX)  Click here for additional data file
Genes (88): ASXL1, ATM, ATRX, BARD1, BCOR, BIRC3, BRAF, BRCC3, BRD2, BRD4, CALR, CARD6, CBL, CCND1, CDKN2A, CEBPA, CHD2, CSF1R, CSF3R, DAP3, DDX3X, DIS3, DNMT3A, EEF1E1, EGR2, ETV6, EZH2, FAT4, FBXW7, FLT3, GARRE1, GATA1, GATA2, H1-4, IDH1, IDH2, IKZF1, ITPKB, JAK2, KIT, KLHL6, KRAS, LAMB4, LRP1B, MAPK1, MED12, MPL, MYD88, NF1, NFKBIE, NOTCH1, NPM1, NRAS, PHF6, PLEKHG5, POLG, POT1, PRKD3, PRPF40B, PTEN, PTPN11, RAD21, RB1, RIPK1, RUNX1, SAMHD1, SCRIB, SETBP1, SF1, SF3A1, SF3B1, SH2B3, SMARCA2, SMC1A, SMC3, SRSF2, STAG2, TCF12, TENT5C, TET2, TGM7, TP53, U2AF1, U2AF2, WT1, XPO1, ZMYM3, ZRSR2

Column: pone.0185602.s005.docx-0-Gene
Caption: patients; a median of one mutation [interquartile range (IQR), 0–3] per patient was confirmed (**S3 Table**)  Candidate mutations in the idiopathic hypereosinophilic patients (n = 16).(DOCX)  Click here for additional data file
Genes (59): ASXL1, ATM, ATRX, BCOR, BIRC3, BRD4, CARD6, CBL, CCND1, CDKN2A, CEBPA, CSF1R, CSF3R, DIS3, DNMT3A, EGR2, EZH2, FAT4, FBXW7, FLT3, GATA1, GATA2, H1-4, IDH2, IKZF1, ITPKB, JAK2, LRP1B, MAPK1, MED12, MPL, NF1, NFKBIE, NOTCH1, POLG, PRKD3, PRPF40B, PTEN, RB1, RUNX1, SAMHD1, SCRIB, SETBP1, SF1, SF3A1, SF3B1, SH2B3, SMARCA2, SMC1A, SMC3, STAG2, TENT5C, TET2, TGM7, TP53, U2AF2, WT1, ZMYM3, ZRSR2
